Source: Rummagene, which extracts columns of genes from supplementary tables. Genes are given as human symbols even where the study used another organism, and not in the table's order.

Genes (10): CCL2, CD68, HAVCR1, IL10, IL6, LCN2, MCAM, RPL32, SELE, SELP
Column: 10020_2024_Article_1011.nxml-Table_1-Gene

Paper: PMC11660768
